Source: Rummagene, which extracts columns of genes from supplementary tables. Genes are given as human symbols even where the study used another organism, and not in the table's order.

Genes (126): AGTPBP1 AKAP13 ALG5 ANKRD12 ATG2A ATXN2 B4GALT4 BAG3 CACFD1 CAPN5 CCSER2 CDC7 CDK11B CDK5RAP2 CEBPB CENPF CEP350 CFAP410 CHTOP CKAP5 CLASP2 CLASRP COL18A1 COL5A2 CRTC1 CWF19L2 DCK DDR1 DHX36 DNAJC4 DPF3 DST EEA1 EIF4B ERCC4 FAM120B FBXL12 FERRY3 FRMD6 FRYL GAB1 GAPDH GAPVD1 GEMIN5 GOLGB1 GTF3C1 HDX HIF1A HINFP HNRNPUL2 HPS4 IGF2R IGHMBP2 LENG8 LIN37 LPCAT3 LRCH3 LRRC40 METTL16 METTL27 MTOR NOP14 NOP53 NUP153 NUP98 ODF2L ORC4 P3H3 PAK6 PARP10 PCCB PIKFYVE PLAT PLEKHM2 PPP5C PRCC PRDM9 PRELID1 PRMT9 PTCD3 PTPRQ PTX3 PYROXD2 RAB3GAP2 RABEP1 RABGEF1 RGL1 RMDN1 RNF128 RNF41 RNMT RPL28 RRP12 RUBCN SEC63 SFSWAP SKIC3 SLC16A10 SMYD4 STIM1 STON1 STRN3 TAF1 TCEA1 TDRD3 TECPR2 TECR TGFB1I1 TK2 TMEM181 TMEM59 TRMT1 UBAP2 UCHL3 UHRF2 ULK3 UPF2 USP10 USP3 VPS13A VPS16 WDR33 WDR5 YJU2 ZCCHC8 ZRSR2
Column: 12864_2018_4720_MOESM1_ESM.docx-1-Gene
Caption: A total of 38,370,894 raw paired-end reads (**1**)  Table S1. Codon usage among Aldrovandia affinis, Astyanax mexicanus, Gadus morhua and Xiphophorus maculatus. Table S2. A complete list of positively selected genes in Aldrovandia affinis. Figure S1. Statistics of assembly contigs length. (DOCX 68 kb)

Genes (20): AGTPBP1 CDK5RAP2 CFAP410 CKAP5 CLASP2 COL18A1 DHX36 DNAJC4 DST EIF4B ERCC4 FRMD6 FRYL GTF3C1 HINFP PIKFYVE RFC1 RMDN1 TAF1 TCEA1
Column: 12864_2018_Article_4720.nxml--Gene
Caption: file 1: Table S1. Among these orthologous genes, 138 genes (Additional file 1: Table S**2**)  Positively selected genes related to the cytoskeleton system and genetic information processing in Aldrovandia affinisCytoskeleton systemCOL18A2COL18A1C21orf2DSTGCP3CDK5RAP2PIKFYVEFRMD6CKAP5RMDN1CLASP2FRYLAGTPBP1Genetic information processingERCC4RFC1DNAJC4TAF1GTF3C1TCEA1HINFPDHX36EIF4B

Paper: PMC5968573
